Source: Rummagene, which extracts columns of genes from supplementary tables. Genes are given as human symbols even where the study used another organism, and not in the table's order.

Genes (152): EXOSC1 NFYA EXTL1 ARFGAP1 XBP1 ERN1 EXOC2 DCSTAMP CCL2 GSK3A NFYB SDAD1 SYVN1 DNAJB11 GEMIN4 TPP1 CREBRF EXOSC10 CREB3L4 IARS1 SPCS3 TUBB2A NOP56 PARN KDELR3 SEC11A WIPI1 CTDSP2 KLHDC3 EIF4EBP1 EEF2 SLC1A4 ACADVL MTREX CHAC1 FUS EIF4A3 EXOSC6 DDX11 HSPA5 BAG3 HYOU1 ALDH18A1 CXCL8 MBTPS1 HSPA9 DNAJC3 POP4 HSP90B1 DKC1 STC2 KHSRP SRPRA EDEM1 TSPYL2 CREB3L1 EIF2AK3 NHP2 CEBPB CALR SERP1 ADD1 EXOSC4 SPCS1 NFYC EXOSC3 CKS1B HERPUD1 HDGF GOSR2 EIF2S1 SHC1 IMP3 BANF1 EIF4A2 ASNS NPM1 EIF2S3 VEGFA RPS14 CREB3L2 DCP1A CNOT6 EIF4A1 WFS1 H2AX LMNA EIF4G1 DNAJA4 CUL7 EXTL3 NOP14 EIF4E PAIP1 DCTN1 CNOT4 DDIT4 ZBTB17 LSM4 TATDN2 EDC4 YIF1A SEC31A MYDGF FKBP14 KIF5B ERO1A CNOT2 EXOSC7 IFIT1 ATF6 SKIC3 CREB3 DIS3 SLC7A5 EXOSC2 EXOSC9 SSR1 ATF3 NOLC1 CXXC1 TLN1 PPP2R5B DDX10 PSAT1 SULT1A3 GFPT1 CEBPG TARS1 EXTL2 MTHFD2 PREB LSM1 NABP1 EXOSC5 MBTPS2 SLC30A5 EIF2S2 ATP6V0D1 PLA2G4B SRPRB DNAJB9 YWHAZ CREB3L3 XPOT RRP9 IGFBP1 DCP2 EXOSC8 PDIA5 DDIT3 PDIA6
Column: Table_1.xls-TableS1_endoplasmic_reticulum_s-ATF4
Caption: . Using limma analysis, we analyzed the expression of 153 ER stress factors ( **Tables S1-S7**)  Click here for additional data file

Genes (147): CREB3L2 EIF2S1 WIPI1 SPCS1 TLN1 LSM1 GEMIN4 CNOT6 DNAJA4 MBTPS2 BANF1 GOSR2 EIF4G1 VEGFA EXOSC10 RRP9 PAIP1 EIF2S2 XPOT DNAJB9 ACADVL SPCS3 WFS1 XBP1 GSK3A DCTN1 EXOSC6 CREB3L3 CREB3L1 EDC4 NFYA DCP2 HYOU1 CREB3L4 EIF2AK3 DDX11 EXOSC3 DCSTAMP NABP1 CALR EXOSC5 EIF4A3 IMP3 ATF4 CREB3 EXOSC1 TSPYL2 NHP2 CEBPB ZBTB17 FUS HDGF NOP56 EXTL2 DDIT4 SERP1 CTDSP2 CUL7 ATF3 EXOSC2 SLC1A4 SSR1 EEF2 PARN YWHAZ BAG3 DDIT3 SRPRB KLHDC3 SDAD1 DKC1 ASNS EIF4EBP1 CNOT4 CXCL8 CNOT2 GFPT1 EXOSC4 HERPUD1 DDX10 TATDN2 SLC30A5 EXTL3 ERN1 EXOSC7 EIF2S3 ALDH18A1 PSAT1 SEC11A POP4 NFYC MBTPS1 RPS14 FKBP14 IGFBP1 EXOSC9 MTHFD2 KHSRP CREBRF PDIA5 SLC7A5 EIF4E ATF6 CXXC1 ATP6V0D1 TUBB2A SULT1A3 HSP90B1 EIF4A2 NOLC1 IFIT1 PDIA6 CEBPG LMNA SYVN1 KDELR3 ADD1 CHAC1 PLA2G4B STC2 NOP14 DNAJC3 SKIC3 HSPA5 TPP1 YIF1A EXTL1 EDEM1 LSM4 EXOC2 SEC31A ARFGAP1 PREB EIF4A1 NFYB CKS1B CCL2 DCP1A KIF5B NPM1 DNAJB11 SHC1 HSPA9 EXOSC8 PPP2R5B MYDGF DIS3
Column: Table_9.xls-TableS9_correlation_between_gen-gene
Caption: Spearman correlation between the expression of individual ER stress factors and signaling pathways ( **Table S9**)  Click here for additional data file

Genes (48): ARFGAP1 TPP1 XPOT GOSR2 EXOSC1 DIS3 DCTN1 EIF2S3 KLHDC3 ALDH18A1 BAG3 LMNA GEMIN4 POP4 EIF2S1 NPM1 SEC31A ATP6V0D1 NABP1 PARN EXTL2 SLC1A4 YWHAZ CXCL8 EDC4 CNOT2 SKIC3 SSR1 CKS1B SDAD1 SHC1 DDIT3 ATF3 NOLC1 CXXC1 EIF2S2 NFYA CEBPB SERP1 EXOC2 IGFBP1 NOP14 PDIA6 KDELR3 EIF4EBP1 TUBB2A DCP1A EIF4G1
Column: Table_10.xls-TableS10_results_of_univariate-symbol
Caption: we next evaluated the prognostic efficacy of ER stress factors in gastrointestinal tumors ( **Table S10**)  Click here for additional data file

Genes (28): ALDH18A1 CXXC1 EEF2 EXOSC8 DKC1 NABP1 GEMIN4 DCP1A SDAD1 EXOC2 EXOSC9 NOP14 SSR1 PSAT1 NOLC1 EXOSC2 SRPRB WFS1 CEBPG MTHFD2 ASNS IFIT1 EXTL2 PREB IGFBP1 EXOSC5 LMNA ADD1
Column: Table_11.xls-TableS11_correlation_between_ge-gene
Caption: 153 ER stress factors in 769 cancer cell lines of the GDSC2 cohort ( **Table S11**)  Click here for additional data file

Genes (117): STC2 KIF5B EIF2S2 EIF2AK3 EXOSC8 LMNA BANF1 DCP2 SSR1 VEGFA CREB3L2 XPOT EXTL1 EXOSC7 EDEM1 WFS1 NPM1 CREB3L1 EEF2 HYOU1 EXOSC3 TATDN2 SEC31A IMP3 IFIT1 WIPI1 GOSR2 FKBP14 NHP2 PAIP1 TUBB2A DNAJA4 EXOSC2 EIF4A3 HSPA9 EIF4A1 ARFGAP1 MBTPS1 CNOT4 ZBTB17 PREB CHAC1 DNAJC3 EIF4EBP1 SPCS1 SKIC3 DDIT4 SLC1A4 KLHDC3 PDIA6 YWHAZ ATP6V0D1 SHC1 EIF4A2 CTDSP2 PSAT1 PPP2R5B NFYC DCTN1 PARN EXOSC4 ATF3 EDC4 KHSRP SRPRB GSK3A SLC30A5 HERPUD1 CEBPG SPCS3 SEC11A NOLC1 CNOT2 PDIA5 DDX10 MTHFD2 EIF4E ALDH18A1 HDGF EXOSC9 CCL2 ATF4 EXOC2 EXOSC10 ERN1 HSPA5 DDIT3 SYVN1 ATF6 EXTL3 CEBPB CXXC1 CALR YIF1A NFYB CREB3L3 DIS3 ACADVL TPP1 LSM1 CUL7 CNOT6 GFPT1 KDELR3 FUS RRP9 EIF2S1 ADD1 LSM4 POP4 XBP1 RPS14 IGFBP1 SERP1 BAG3 DCP1A SDAD1
Column: Table_8.xls-TableS8_results_of_methylation-gene
Caption: tissues (153 ER stress factors; only the genes in Figure 3A showed dysmethylation) ( **Table S8**)  Click here for additional data file

Paper: PMC9868864
